Source: Rummagene, which extracts columns of genes from supplementary tables. Genes are given as human symbols even where the study used another organism, and not in the table's order.

Genes (6): C4A, C6, C3, C2, C5, C7
Column: ic5c05152.nxml-2-Unnamed_0; ic5c05152_si_001.pdf-15-C1

Paper: PMC12801313
